Paper: PMC11270803
Gene lists read by software from the paper's tables and supplementary files (Rummagene). Names were converted to human gene symbols, whatever the organism studied; row order is not kept.

Column: 12943_2024_2061_MOESM2_ESM.xlsx-LKB1wt_LUAD_AO_1-Unnamed_17
Genes (1828): PLGLB2 DNMBP SMC5 ZBTB33 GJD3 SYCP2L NEFH ALG6 SALL3 ZNF594 SBK3 SELENON BPIFB6 WFDC3 UGT2A2 TBKBP1 COQ8A INCENP RIF1 TMX1 CFAP91 SEZ6L2 GRXCR2 C19orf25 PIWIL4 ANKRD34B RBMS2 ADCY9 SUSD3 SLX9 KRT2 SVOP LYPD1 CMC2 FAH NELFCD DOCK10 TMEM44 MACF1 SSR3 TBK1 PSMB4 LOC400499 TOX4 MATK ZNF485 OR5W2 ZNF567 DPY19L3 KLHL4 ZNF160 TAS2R20 KLRC3 NFKBIL1 FAM171B TEK AGMAT BRS3 SORCS3 CCL25 ZFHX3 RTN4 TMEM171 ATP7B FKBP6 MAP6 ABI2 ARHGEF3 BEST3 ZNF212 EPN1 SERPINA11 TMEM207 DMD LHB PRRC2C SLCO1C1 KNL1 PAGE2 AGXT2 BAAT FRZB MRC2 HSPA4L SEC14L4 GRB10 ACP6 FRY SACS HEATR1 GOLGA6L7 ZNF662 PGPEP1L GAB3 ZNF681 SH3BGRL3 TMEM47 TMEM179 TBC1D3I AKR1B15 PFDN5 CREB3L2 CRACR2A IRS4 ADAMTS15 BIRC5 FGL2 GDPD5 ZNF283 ZNF385A DMRTB1 NAGPA AVPR2 IER5 AKR1C3 KRT9 XIRP2 MAPKAPK2 LIPJ NLRP14 SNRNP48 NANOG IHO1 PCDHB10 TMEM132B MCCC2 SERTAD3 MICU2 MOV10 AKNAD1 OR10Z1 ZNF414 RRP1 ATPAF1 HLA-DQB1 PDZD11 ZNF880 GP1BA SETMAR FBXO33 CNTNAP3 MLXIP LDHAL6B IGDCC3 FDX2 NDEL1 MED16 OR4C12 PANK1 ERCC8 STK17B GAL3ST4 ANKRD61 STPG2 PRDM13 WEE1 KIFAP3 TMEM129 MPND SCML4 MMP21 KLRB1 IL18R1 PTCHD3 PIF1 IGFN1 FRMPD2 CRACR2B NOS2 ZNF518A CX3CR1 ANKS4B ACACB OR6C74 FAM178B TIGD1 DLGAP5 SYPL1 POLR1A OR2T8 RIOX2 HEATR5B OR10G6 LTB4R ADAMTS8 MEIG1 ADAMTS2 TMPRSS2 SYNE4 FSTL3 DNAH9 LRRIQ1 KSR1 DAPL1 IFT70A MUC4 PDHA1 MARVELD3 NDUFB7 HK1 CIROZ RGR NSG1 SLC25A43 METTL15 AIF1L PCNT LRIG1 TWSG1 C1orf87 CBLN2 ITGB3BP FETUB CRK CLCA1 SYT2 SACK1G BBOF1 ANKDD1B IRF2BPL HHIPL2 RPSA2 CRB3 ADAM33 MAP3K2 PTN TINAG SLC17A1 TSLIG3C TMPRSS11A YME1L1 TIAM2 LYZL2 PCSK6 CEP112 PTPRQ MESP2 ZNF598 SPRED1 SLC30A10 MKRN1 CASP8AP2 CPAP TMEM278 CDC14C GSTM1 MRPL13 SRPX2 PPP1R12C CABCOCO1 LILRA4 MAN2A1 LRGUK ELL3 MROH2B TRAPPC10 ZNF91 WHAMM NKX6-2 MMP1 CNGA2 GRAMD2B CPXCR1 ZFAND5 IRF2BP1 NDUFAF8 TXK MUC19 ANKRD52 SPICE1 CHRDL2 USE1 PANK4 KCNG2 MASP2 F13B TRAF1 SUCO AICDA RCC2 NEK10 KCNQ5 IFNK ADI1 F5 SCRN3 PLCL1 SLC4A4 CCDC106 HES6 MCEE CFAP36 RIMS1 PLEKHD1 TEX55 NUP133 SLC22A13 MAGEB2 SLC22A8 EIF5B PKN1 PPP1CB MUC15 OR5H14 ISX RNF4 DPP10 FMN2 MRPS18C OR2B11 CD59 VPS33A IGFBPL1 MAP1A EGR3 ATP6V0A4 DTYMK MCF2 NKX1-1 KIAA1217 ZSWIM9 PGBD5 AKAP12 ZNF354C SMCO3 ZBED8 SAC3D1 ELF5 DDI2 PTPRZ1 NUDCD1 DEMA1 EFHD2 NLRP1 DEPDC5 FBXO39 TMEM131 TNFRSF19 CFAP251 ITGB1 SFRP5 SYNE3 SVOPL B3GLCT ZNF208 ROBO4 TSLIG2 HPF1 TMEM245 HSPA4 RASGRF2 CWH43 PHRF1 TAS2R60 WNT9B LDHB ZNF316 CHD9 NLN RAB5A CYP2W1 MAGOHB GRM6 FNBP4 ATG2B LAMP2 NDNF KDM8 TMEM260 SERPINB5 PSTK THOC1 IL4I1 KIAA1958 CASKIN2 LAMP3 OVGP1 AGBL1 CLEC9A SSMEM1 SPATA4 RTL5 MAT1A C1orf226 KRT14 TM2D2 MX1 SEMA6C NEK4 OAS2 EIF3F BANF2 OR5F1 LILRB5 ITGB5 NANOGP8 TBX1 TBPL2 SLFN12 ANKS6 PRKX TRIP4 PRAMEF33 SP8 VGLL2 ATF4 HOXB4 ARHGEF37 FOXQ1 CPNE5 DTX4 NTRK3 GUCA2A KRT35 HIC1 GPRC5B CELA3B PTGER1 GATA2 SP140L NAP1L3 PBRM1 SH3GL2 CABLES1 TRIM22 OVOL3 CDCP2 CCDC149 MYSM1 RCN1 CFAP54 ADH4 SLC39A12 CLCNKA ZNF557 PDLIM1 DSG4 ASB10 BLZF1 RYK EBI3 ABAT ANKFN1 PGBD3 UQCC3 HRG SMIM41 SPIB PAIP2B CSRP3 APOBR EEF2KMT SAA4 SEPTIN3 PRRG4 DNAH6 ARHGAP23 SLC7A9 FIGNL2 ATRX ZRSR2 IL17REL GDF9 KRTAP10-6 MDFIC2 KIAA1210 ZSCAN29 ABCA4 CHRNA9 SSX5 G6PC2 CD5 GNRH1 RPL21 PIGF F2RL1 VWA8 ZNF608 DNAAF9 MAP3K15 TOR1AIP1 RSU1 SETD9 ATP12A IFNAR2 EID2 ATG2A MMP27 C10orf120 ACTR5 SNCG EP400 TMEM200B DNAJA4 RNF130 TEX47 PADI4 LRTM3 IGSF1 PARP8 GFRAL SPANXN3 HMCN2 ZNF579 LY6D POLQ SYCE1L RCOR2 ATP11C OR14A16 DNAJC4 BFSP1 CCER2 ARMCX4 CYP39A1 P2RY13 DDX60L MAGEC2 CEP192 LHX8 RETNLB CAP1 CCDC38 ASB9 TFRC GKAP1 ALG1 MGAM BBOX1 AXDND1 EFHB CTBS PIGC GJB7 CILP ZFYVE16 CGB3 BCL2L11 C20orf173 STAU2 C4BPA DSPP ZNF695 CNTN1 TNRC18 ACOT6 ADAMTS12 TAS2R4 CNNM3 COQ2 ULK2 SPACA9 MLIP RSL1D1 ANHX ARRDC4 GRIP2 CAPN13 LRRC75B PLA2R1 MS4A6E DLG5 DYNC2I2 ZBED6 RCN2 CFHR2 PLXND1 CFAP141 HSPA1B ZNF404 PPEF2 HOXA4 CDC42EP1 WDR3 DYNC2H1 IFT54 PTPRD CFAP53 AGBL3 SLC26A5 MTMR2 MOB2 STIM2 METTL14 LASP1NB ZNF222 TMEM80 TRIM40 ZNF568 PDIA6 GLB1L2 ZNF23 ERP27 RNF222 ESX1 TNFSF13 ZNF701 ACSBG2 SNRPD3 DNAH7 GMEB1 AJM1 FUNDC1 PSMG1 FABP2 PKD1L1 OCA2 SDK1 ERVMER34-1 DBR1 DNTTIP2 SPOCD1 GABRB3 SYP IL18 VPS13C SLC30A9 ASPA MAB21L4 RICTOR TRIM69 SLC2A14 ZDBF2 EN2 STN1 PARD3B TPRX1 IVL ATP6V0A2 CYTL1 RPS6KA1 MYO3A DYNC2LI1 GPX3 ANO5 IGFBP3 AMH MIMS2 CFAP184 NME8 GLG1 GDPD2 CDC25C KASH5 ITGB1BP1 CRTC2 PHTF2 REV1 MROH2A SPACA4 SLAIN1 A2M SEC31A ZNF853 DNAJC6 SLC29A4 GATA5 HTATSF1 XRN1 LIX1L NUDT7 MTMR7 PLAAT5 IMPG2 MS4A6A EDNRB DAGLB OR4K1 CCDC90B PRPF40A CDH3 AKAP9 KANK3 FOLH1 PIAS3 OR4K2 GIP PSMB9 PLRG1 DST PAWR GMCL2 ESD FAM133A USH2A C9 ARL6IP1 FGFRL1 NOXRED1 SMAGP ENDOG DTD1 PEX11G UBAC1 LIMA1 PRKAR1A RNASET2 FADS3 PSMD3 KIF7 TACR2 OTUD5 PRR12 SCML1 RBMS3 KISS1 PSMC2 PBK SCRT1 LRRC49 ACER2 MRPL35 COL28A1 LIPI DOK7 SRPRB SCO2 COX18 FHL5 SLC37A1 ABR OR5AC2 LZTS2 ASAH1 HLA-DOB WDR93 ELAPOR1 DPYSL4 UTS2 GBA2 PSMA4 CALU CABLES2 CHGB PARP9 KHK MBIP CLIC6 ST8SIA3 GPN1 YTHDC2 PARP1 KBTBD12 CUBN ADGRG4 GTF3A PFN1 ALB PLBD2 C2CD2 ARMC1 ALOX12 DDX21 APOBEC3H KRT13 KCTD20 MYO1G FAM47C TAS2R8 WRNIP1 TKT NES ZNF470 DEUP1 AASDH USP7 RSPH4A OR5H6 NIBAN3 CLEC1B NEIL3 PDE11A ZBED11 PTH1R ATF6 CUL3 B3GNT6 TNFSF8 E2F7 CST3 OXR1 GNS NEBL NCAPH STRADB SFTPC MX2 ERICH6B TAS2R19 OR4A5 FAM149A CHRNA10 GBX2 OR2T35 DLEU7 PARP12 KIAA2012 BDP1 MRPS17 TM9SF3 CCDC141 NHLRC1 SUGCT ICE1 KANSL1L IL17C ZSWIM6 TMEM52 MICU1 HEPH LRRC38 EIF2S3B WHRN CENPO SLC15A1 SPRR2A CEP295 KREMEN1 TASOR PICALM COL23A1 TGFB3 WTIP ZNF318 SUPT16H ITGB6 COL20A1 HMMR GTPBP10 LY75 CYP51A1 FCRL5 PHLDA1 TMEM184A CEP162 PRR5 FOXC1 MYBPHL RMDN1 C2CD4B COL13A1 TSPAN4 CFAP69 PDCD4 ABCB5 KDM3A GPR62 SAV1 GNG13 ZAR1 TKFC COL9A3 SOX21 ADA2 SECISBP2L FOSL1 NUP93 EIF4E DACT1 GUCA1C BHLHE41 ESF1 CCNB3 APCDD1L RPN2 SMO LRPPRC RAMP2 GBP6 MAP3K1 KIAA0319 ANKRD26 BMPER UROD C11orf97 ODAD1 DAAM1 ANXA3 KLC3 CHMP2B CNGB3 ARMC10 TGM5 ZMYND11 HCN2 ANKRD62 EPOP ADGRE3 METTL4 HS1BP3 TPRN GFUS FHOD3 HSPD1 SLC16A8 PLCB4 COL4A1 TRIM58 SS18L2 GRWD1 IFT46 ZSCAN20 CGAS FAP FN1 TNS2 ARID3A GDF15 NDN OR10H3 RWDD4 NCR2 MOV10L1 WNK2 TMEM244 CPVL ANKS1B MNT GZMA CTSF TNFRSF25 ANO8 SLC35F4 HABP4 CLGN PRIMA1 IGSF10 TRAF3 GOT2 CATSPERQ AGRN RNF111 TRPC4AP TMEM91 NCF2 CCDC85C BRDT NPVF ANKRD30A MYLK4 TMEM143 SYNGR2 ATRN POLR1E TAF1C DOP1A HRCT1 SI YTHDC1 PDE4DIP ABCA10 GLRA3 DGKK SPRN ZNF236 TASOR2 TDRP DACT2 TTC23L DDX60 ACTR8 RSPH6A PPM1J ABCA13 PLD6 NUDT4 SEPTIN9 RXFP2 UQCR11 PHF12 OR1B1 TXNRD3 OR8H2 OR2T4 OVCH2 PHLDB1 OR5H15 CPLX1 MTRF1 CYSLTR1 GUCY2C ITGA4 SKOR2 VPS50 EOMES TRIM64C DCP2 GPAM MXRA5 TESMIN FGD2 ATP8A2 SLC17A8 ZNF749 SMCR8 DUOX2 MCUR1 KCNE1 LIMCH1 KRR1 REXO1 SOS2 COG3 NME5 JOSD2 DROSHA ATF7IP KRTAP9-6 SLCO1B3 PTH2R MRLN MICA GDI2 SCAF1 TFB2M GAL3ST3 FBN3 GLT6D1 NIPSNAP3A TOMM20L RMI2 SAP130 SPMIP7 SGCE PROS1 TRIM65 PRG4 CYC1 BCAS2 DBX2 FAM8A1 TLL1 WDR41 HPS4 OR5H1 INTU NAP1L1 HSPH1 SART1 FAM174B IRAK3 DNAH5 KREMEN2 ATAD2B NAF1 GSC2 IST1 PADI6 CFD VAX2 TPBG CABP5 L1TD1 FAM228A AGL TECPR2 COA6 SERPIND1 CD302 OR4A16 SMC1B ARSG VSIG10L2 TCEA3 HLA-DRB1 CD36 FEZ2 TPO TGM3 DNAH14 OTOGL CDAN1 MYO18B PSD2 NAT2 HDGFL1 SUCLA2 LRRC69 CFAP58 GNB1L ZC3H6 ALOX15B RBL2 TWIST1 ATP23 ADRA1D SRP19 CGB7 GLIPR2 TAS2R5 OR5H2 PDS5A CEP126 METTL2A OR8D4 COL9A1 BLVRA SIGLEC12 GLO1 ZNF711 ADCY5 C1orf167 LSG1 SAPCD2 TMEM158 ZNF724 C6orf118 MIER3 ABCD1 TRPA1 GNA12 HOXC11 FCGBP GEMIN5 LDLRAD4 COL19A1 ZNF607 MBOAT4 LRRC34 TMEM221 CCDC97 HLA-DQA1 MARVELD2 SACM1L GABRG2 FBXL5 CLPSL2 WDR11 KLHL23 FXN SHC2 TTC13 GGT6 ARL9 GPR135 RASL10B RIOX1 FABP7 CFAP300 NUP210L PCNX2 ZNF117 SAMD1 HR MREG MEP1A MAB21L2 TEX35 FOXN4 ZNF224 SCN1A ZCWPW1 CCDC33 CROCC RBL1 GIMAP8 COL1A2 PHF14 ZNF575 BRWD3 PKHD1L1 IGSF22 TAS2R42 EPB41L4B PLCH1 FIZ1 LIPT2 PELI1 SNRPF UGT2B7 GRID2IP NT5E CRLF1 C1D CEP164 COL6A3 CMYA5 CLDN25 SFSWAP TSPAN12 MAP7D1 SAAL1 PTGR1 TCP11L1 KLF2 NCOA4 TMEM216 CCDC78 ZZZ3 ADAMTS17 SFRP4 SLC2A8 SPATA6L CETN3 TOR3A NWD1 BMPR1B GALC SYT16 SIN3B OR14J1 SYNM ISG20 GLYATL3 RNF144A ZNF84 MS4A13 GP6 WDR36 ABCA6 GALNT15 NIPSNAP3B LYPD3 CEP70 LVRN C8orf34 SORT1 IAH1 FAM241A CC2D2B TTC22 PDE4B OSBPL10 CEACAM18 ERAP1 STOML3 ZNF736 PPFIBP1 SAMD11 SPATA17 BANK1 ZNF268 TMBIM4 ADAMTS13 THEM4 KRT38 ALMS1 TMEM200C GABRG1 PKD2L2 MS4A5 PSMC5 B4GALNT2 CSNK2A2IP TMTC1 FGF9 NEB DHX33 SPRR3 PXDNL HACD1 GOLGA3 BCAS1 DHRS9 POU2F3 EMILIN3 CASP7 COL9A2 KRTAP5-5 ANP32E RETREG1 PALLD XRCC5 EBAG9 CD180 SEMA3C MLF1 UBALD2 F2RL2 YIPF7 HIBADH CD109 NAAA GAR1 MYO15B EFCAB13 DHX36 SLF1 BRI3BP HSD3B1 CATSPERT EIF3M CD86 RENBP TRIM56 EIF3B EVC2 DYRK4 ADH1B NF1 NOBOX SMCHD1 ANTKMT CENPF CBR4 NDUFAF4 PPP1R14C PKDREJ PRPF19 OR52J3 CALCRL BCAS3 KLHL12 LCN8 AFAP1 ATRNL1 FKBP11 WNT16 OLFM4 CDKL4 KANK4 LHFPL1 PRR20G TOPAZ1 UBXN6 ZNF626 UBN1 EPHX2 IGFBP1 PATE4 MTCL2 CTCFL AFF2 PKDCC FOXO3B FBXW8 CCDC17 SLCO4C1 RPGR C14orf39 MTNR1A DNHD1 TNFRSF4 NCR3LG1 QSOX2 HHLA2 TMEM40 ODAD2 SLC25A4 PLPBP OR51B6 CIROP MAGEB3 GFRA4 ARHGAP45 ZNF622 NMI SPEF2 EHBP1L1 GAB4 ZCCHC3 NAALAD2 TMEM175 MALRD1 MDN1 OR4E1 UBA6 SLC25A47 TFDP3 KCNA7 CD93 C18orf63 ZSCAN31 WDR97 FLNC FBXW12 SLC39A4 MSR1 MICAL2 CHFR ADGRE2 LAP3 CCDC22 GPR180 RPS4X SLC15A4 C12orf43 HECA MYO1B BTBD8 ADRA1A CCNB2 ECRG4 ZNF493 ERO1B CHRM5 PKNOX1 MROH6 USP29 PDF HIF3A PON3 FBN2 NUGGC PPIG EPHX4 EPN3 LAMB4 ZNF429 NUMBL EHD2 KLF14 NRXN1 ZNF358 TELO2 SRM AKNA CCR4 CNDP1 UGGT2 GRK7 BCL2L15 ABCC12 APPL2 MOG BMS1 GSPT1 ANXA10 NAXE TNFRSF1A LYPD8 FDXACB1 TNMD ABCB10 COL22A1 NIPA1 ANO10 SYNE1 MBD3L1 EMC1 SHPRH ACE2 FAM187B MANSC4 IFIT1 CLEC12A ZXDA CDX1 ANK2 ZPBP NTRK1 FAN1 PHF7 ASXL3 SACK1E SYNJ1 ABCB11 TSG101 KIAA1549 TREML4 ZNF502 NHERF2 ANKRD23 NME9 RMDN2 OVCH1 SCN9A CGGBP1 PLA2G3 DNM1L ADGRE1 PPP4R3B SYCP3 CCDC178 SLC19A3 TGFBR1 GANC COLGALT1 JAML PCMT1 ARSD ANXA2 NPW DSC3 AHNAK2 ICAM5 DTNBP1 DRD3 STK32C DACH1 FAM90A1 ABCA9 CLCNKB PTPRT SPAM1 TMCO4 SPINK5 PSMD5 GABRE HES3 GRSF1 GUCY2D KLHL30 DIS3 NDUFC2-KCTD14 PARP4 CEBPZOS TMED8 DRC1 NPY PON1 KRT19 CENPV KLF7 FBXO8 FOSB CENPQ SETD4 SPMIP2 THNSL2 PLCG2 CTAGE1 PRDM14 CRTAM OXLD1 NEDD1 SLC25A52 GINS2 STK35 MRPS11 GPR68 TNFRSF18 KIAA0753 ZNF583 ARHGEF10 ERMN BMP5 SIRPB1 ATP10B UTP14A GRHL1 SERPINA7 TYRO3 AP4S1 PAPOLB COA5 SLC12A1 TSPAN8 ANKRD2 NR4A3 HPS5 YARS2 NFKB2 ZBTB17 SLITRK4 ZC3H12C C3 SYTL2 RBFOX2 SMARCAL1 CHCHD10 KRTAP5-4 AKAP13 CPA6 BCAR1 ITPR2 DRD4 MKRN2 KANK1 MYO15A VANGL1 BHMT2 UTP6 PLEKHN1 NOL9 KRTAP2-2 LRRC24 DGKE IRS2 SLC4A2 KDM4B SLC2A9 CCDC175 CRYZ NFRKB ALK PRKCH FBF1 OTOP3 MEPE ERI2 DDX59 ADAMTSL5 ERGIC2 GRK2 PAGE3 C6 FOXE3 CCDC102B KRTAP19-6 CPB2 CCDC198 COL2A1 PNN RNF215 TTC24 AREG CDCA7L UPF2 TSBP1 KIF19 TTC34 RBMXL2 INSR LUZP2 SETX KICS2 FAM81A SDHA MAFA MAP3K9 ZNF597 DPP7 LIN9 MYRFL ADGRB1 IL17RB EFCAB6 MAGEB16 DNAH11 SPATA7 CABYR FASN MORC3 NBPF9 TIMP2 UBR4 PUM3 METTL21C MPHOSPH10 MCCD1 SPTLC3 ARMH4 LRRCC1 DUSP21 COCH LEPR GARIN5B ZNF680 HP1BP3 H3Y1 KLHDC7B SMIM8 PTF1A ODF2L CHORDC1 LBR SLIRP NICOL1 P2RX2 POU3F3 SH2B2 SCNN1G CSNK2A3 NHLRC4 TMEM161A GRIN3B PIGN CYP4F11 HYDIN PPP1R26 RNPC3 CYP2B6 NVL SP110 WDR48 CAPN9 MRPS15 KRTAP5-1 TRAPPC8 HNF4G LRRIQ3 TNNT2 SLC22A7 DHRS11 ARL17B ATP1A4 TOMM40 CROCC2 TRNP1 SIPA1L2 PDXK IGFBP4 ESPNL ASF1A DDX18 KLF13 VCX2 ZFP28 ZNF543 GAREM2 GYG2 CSN1S1 SERPINB11 ZC3H14 MESP1 PSORS1C2 PATJ ASB18 UBQLN4 DZIP1L ZFYVE1 NEK2 CEP57 TLR5 FAM162B COX10 PRSS55 SHISA9 SERPINI2 ATPAF2 LAMC3 TMEM233 RRM1 TTC5 PFKFB3 LECT2 MARCHF9 LYRM2 MAGEL2 LCAT NAT14 FBXO21 ACSM4 TMEM87B GPR37 OR51I2 NREP SYNDIG1L CHPT1 UBR3 CNPY1 TRPC3 PLA2G4C VPS13D SHISAL2B XAGE3 GOLGA6L2 PLEKHG7 ZNF66 THBS1 DCHS2 TBC1D19 ATG4A SDHD FICD TARBP1 TRIM66 NLRP5 TULP1 ZNF667 DMAC1 EVC LYPLAL1 ZBTB24 ZNF723 OR5D18 PERCC1 C11orf91 KRT32 SYN1 GRP MAP1B ANKRD33B TXNDC5 PPP1R17 CAPZA2 DMRTA2 UGT2B15 HBS1L FER1L6 TMEM132A TSPAN11 HMX1 FNDC1 SNX22 ZNF564 MAGEC1 LOC728392 NDUFV2 RING1 ZBBX VEGFB TXNRD1 ZNF112 NUDT1 SLC22A24 FAM110D SIL1 HHAT AP5Z1 INTS1 LRIT2 RPGRIP1 CIMIP6 PPP2R3A SKOR1 SELENOO MAT2A CLDN14 MAMSTR ZNF500 LMOD2 INSL5 UGT2B17 LILRB4 TLCD5 TNIP2 TMEM156 VAV3 MMP3 CTSZ DUSP10 CCDC81 REELD1 RTCB TRDN TAS2R7 CCDC177 C12orf71 TAF2 TACC2 SPG21 IRX3 IDNK TLK1 GOLT1A TMEM165

Column: 12943_2024_2061_MOESM2_ESM.xlsx-LKB1wt_LUAD_AO_2-Unnamed_17
Genes (2219): MTMR8 CABCOCO1 HLA-DPA1 ZNF93 ZNF200 FNBP4 ZNF724 FADS3 HES4 MMP21 AARD SIGLEC8 DOCK11 A2M AKAP13 ERCC8 ZNF675 SCAF1 ZNF568 FDXACB1 POLE2 TSPAN4 FMN1 SARAF MRPL22 C18orf63 RAB33A CHSY3 KIAA1549 OTUD5 LVRN ZNF607 RNF103-CHMP3 SAXO2 KIF21A CRYZ IFNK LKAAEAR1 SPRED1 PDIK1L HMX1 NSRP1 KRT14 PURG FOXQ1 SSR3 TNIP3 SHISAL2B CWF19L2 MUC16 C1orf167 USP1 TMEM260 LYZL2 PYGL ADGRE1 CRAMP1 DMD ECHDC3 SLC5A8 OR9A2 SENP6 RSL1D1 SCN1A OR13C5 CCDC102A PYDC1 AICDA OR4C46 NTMT1 SAMD3 FAM186A GBP6 SLC22A2 POLE3 ITGAX WFDC3 OSBPL7 BBOF1 PUM3 PDZD9 KCNN3 POU5F1B SMCHD1 KIF4A ALS2 PHTF2 PRIMA1 YTHDC2 EVI5L SCGN IGFN1 ANTXR2 EPN3 FGF9 MYH1 NPHP1 ADAM33 HDHD5 NFU1 CHORDC1 TMEM225 CLCNKA GPX1 CSN2 ASB17 CIRSR SGCG TEX26 PDE4C C17orf78 MKRN1 CYSLTR1 FAM162B LMOD2 VAC14 ARHGAP15 HSPA1B SPOCK3 HP1BP3 PCDHGA1 ZNF23 RSRP1 GPR180 CTSK BTBD8 LIPI COX11 PFDN5 CNGB3 CRBN CPNE5 EBF2 TAS2R19 RAP1GAP MCCC2 PIAS3 PDE12 ZBED11 COL5A3 GINS2 DMRTB1 COL6A3 ZNF880 MGAM USP29 FRAS1 ZNF557 ADAD2 SIPA1L2 THOC1 TSKU MYOM3 SYNE2 ATPAF1 CMYA5 CENPO PCNX4 OR4C12 STN1 OR8H2 YIPF7 CEP131 RPN2 PDS5B ZCCHC3 FBXO8 UNC80 RAET1L SUMO1 BTN3A2 TRIM66 SNX22 DCHS2 DNAH17 SKOR1 DDAH1 OR51A2 OR4L1 HACD4 DSC1 PCDHB14 POLR1A PHIP AP3B1 KCNQ5 ARSF POU2F3 PELI1 FGF20 LOC400499 CDS2 CBR1 SELENOO SLC39A6 SGCD ADAMTS7 CNTNAP3 ZNF224 ATP5PO UNKL DNAJA4 EDEM1 MMEL1 WDR76 RPGR SLCO1B3 MRPS15 PLPP5 ARL6IP1 TBK1 RUNX2 B3GLCT DNAH9 MRPL19 CD302 CCDC97 KRTAP9-3 C8orf89 ELL3 GABRA6 OR2T8 GANC SAC3D1 BAIAP2 JADE1 MAU2 AGXT2 SLC31A2 SUPT7L PIGB KRT72 TMEM165 ANKS1B METTL2B DBX2 SACM1L ZKSCAN7 ZNF501 PASD1 ZFC3H1 ERI2 PPEF2 HTT ZNF846 GKAP1 ZSCAN2 MPDZ ARHGEF10 PAWR PJA2 SP110 NMI BRI3BP PTGS2 MCTP1 CTSZ PSMB4 CPXCR1 DNAH11 CTXN3 NAP1L1 MADCAM1 PRSS35 TEX10 IRX3 CENPF C12orf43 PLAC8L1 PDF SLC25A43 FAXC THEMIS TECPR2 SYCP3 TAS2R8 ABCC9 ABCB4 OSGEP ARMH2 MARCHF9 TMEM156 EIF5B PAX6 SPTLC3 TST KCNIP4 PECAM1 GRIA3 DHRS9 PARD3B LRIT2 SLCO1C1 PI16 MBIP FAM184A MX2 EP400 SEC31A DNAH3 BTBD9 IRAK1 LMF2 GAST TNRC6B VNN1 GLT6D1 TMEM52 SRPX2 LY75 ANKRD34B F13B FAM229B KHK WDR18 FYCO1 DACT1 CUL3 CYP24A1 OVGP1 ADAMTS8 ZNF598 ESR1 MOG UQCC3 MMP1 MYBPHL NIPSNAP3B EXD1 CDCA8 ZNF84 ATXN2L BIRC6 CCR5 C1orf87 SUN3 C2CD4B CD36 GRB10 TMX3 PRR36 KIAA0319 CLCNKB HLA-DQB1 GPR82 GPR151 LSP1 HUNK OLFML1 SP8 ABCA8 AP4E1 LRRC49 VEGFB SLC9A7 AATF MMP15 ATAD2B CASP7 DNAJC4 SH3BGRL3 TMEM216 CHRM5 CNTN5 PKHD1 SPARCL1 OR5D18 TPO ITGA1 ZBTB24 FBLIM1 KCNH2 SNRPF TOR2A DYNC2I2 GRM6 ADA2 LRIG1 LRGUK DPP7 JAML RPS6KA1 ZNF506 MATK ANKRD52 ATL2 ZSWIM6 STK17B EVL NXPE2 SPG11 RGL3 STAM2 EHBP1L1 KLF7 MICA FIZ1 SERPINB10 NRAP OR13C3 ZNF354A CD48 MUC5AC CKB CALHM6 NMRK1 CFD TLCD5 C14orf39 HMGN1 MUC19 KRT32 CTDP1 FBLN5 SCML4 PCNT CCNI2 TNFRSF19 EIF3G MAT1A CACNA1H KCTD17 SUPT16H PICALM TRIM56 TSLIG3B PTPRQ TOPAZ1 PAXIP1 H3Y1 ZNF684 HSD17B14 PTPRG RLIG1 TIGD1 SAT2 DEFA4 SPG21 ADRB2 CCDC170 TASOR2 DACT2 HASPIN CTR9 PPIG NPC1 PPIH OR5F1 BRDT RNF224 KRTAP2-2 UTP6 APOBR DSG4 PRRC1 PMPCA NDUFV2 PHLDB1 CNPY1 TMEM182 ARHGAP45 RBMXL2 PRR12 DLG5 TBC1D19 MGAM2 PTPN21 STOML1 NPIPB2 TBP DDX43 PLXNB2 SDR42E2 SP140L LCN15 NOP9 MRS2 SHCBP1L MEP1A SLC9C1 OTOP3 FAH IRAK1BP1 KLRC3 OR1A1 IRF5 TMEM179 CYP2S1 NKX1-1 NUP214 MREG CNTN1 MCEE FBLL1 THUMPD3 CAP1 SAMM50 IL23R ESCO1 C2orf72 KRT2 F2RL2 ABHD15 AOX1 C8orf48 SMC6 CFAP54 TNFSF13 CCDC178 SERPINF1 RNF169 CFAP184 PLG VCPKMT ZNF140 MFAP3 KLF13 COPS3 PLK5 DEFA5 EPS15 GOT2 TMPRSS11A AFAP1 ECPAS TENT5D ANXA10 ENPP5 MKI67 DDX60 SEPTIN9 CCL25 GP9 NOM1 ESF1 OR1J1 GUCA2A CGAS FOXO3B CFHR2 UMODL1 OR7E24 KRTAP5-4 PAQR5 ATG4A C5orf58 RAD52 FICD DTX1 PPFIBP1 TMED8 CCDC34 EBAG9 BDH2 ANKRD30A ZNF594 PANK1 LRTM3 TAS2R10 RSPH4A ZDHHC12 NFKBIA CEP112 IL12RB1 SHPRH IVL HCRTR1 LECT2 CATSPER4 INSR COL9A3 FGD2 TMEM221 RNF144A CIROP PIK3CG ARMS2 ENO3 LYPLAL1 FAN1 SPZ1 KLF2 GRIP2 TREML4 TMEM232 IGFBPL1 ODAM OR51B6 C19orf25 OR13F1 TP53 KICS2 CATSPERT CROCC2 PDGFB NEIL3 PRRG3 PKHD1L1 PRR3 HEPN1 KISS1 NDUFV3 FBXO21 KHNYN TRIM58 NAGPA CWH43 ATP10B FCRL4 TNMD PFN1 ARR3 ZNF502 SFRP4 ZFTA GRSF1 PKNOX1 TEX35 GFI1 EBI3 NLRP14 NR2E3 DOCK10 GRID1 PRMT2 ARSD DDX51 STON1-GTF2A1L BRWD3 ZFP62 ASIC2 KIAA1958 CCDC198 MAZ HLA-DQA1 PPM1J PSMB7 OR51F1 CCDC18 KRTAP2-1 CAPZA2 WEE1 SDF4 KCNJ6 ARMC10 ZFYVE16 FNIP1 PGPEP1L FAAP24 GEMIN5 MICU1 COX18 FNDC7 ESD RSPO3 ADAD1 AASDH CDX1 SVOPL PODNL1 KSR1 TNFRSF10C MAGEB3 PNN QSOX2 PPP1R12B OMG MAPK8IP2 SLC5A11 SACS SLC17A1 MAGOHB OR4K2 VIL1 NCR3LG1 IGSF22 SETD9 CRACR2A ARHGAP12 AMPD1 TTC5 THEM4 HDGFL2 CEP89 EGFLAM EREG RIN3 GGA2 DPF3 INSL5 ATP7B KAT7 SYNDIG1L AKAP12 IL17REL GTPBP10 SLC11A2 ZNF354C GGT6 ANKRD62 CYC1 SDHB ZPBP2 POLRMT RAB5A PRR22 MROH2A FNDC1 SSX1 GNAI1 PRKAG3 CCDC175 GTF2A2 ARMCX4 PFKL ZBTB22 CD86 MRPS18C CALD1 LYPD1 DEMA1 MYO15A PCSK6 TXNL4B CHFR CDKAL1 GAD2 SETMAR GBE1 RBM26 MRPL39 DPP6 TAS2R20 UTP18 VDR ANKRD18B LTN1 PRM3 IFI44 SCN9A PLCB4 KIF2B MAP7D1 DST BANK1 UGT2A2 ERICH6B ORAI1 UGT2B7 LRRC24 HPF1 PLIN4 LIX1 MFHAS1 CEP295 ABCB1 OR1Q1 MTMR7 LYPD3 MAP3K2 ZMYND15 ADH4 COLGALT1 KIF7 NBPF26 LRRC57 DDHD1 SHC4 MDN1 HMCN2 CCDC38 IGDCC3 GRWD1 KIF4B CTAG2 KRT36 TBX4 CHRNA9 RBBP9 ACTL7A ATG2B CGB3 UPK2 MOB2 INCENP KRT25 CTSF GRP FGF3 CHL1 SULT1A2 KNL1 GMCL2 ITGA10 NME5 GIMD1 MDM2 ZNF160 C1orf226 ZNF493 PLA2G3 DIP2A SLC17A8 METTL14 APLF RARS1 RESF1 BAAT OR4A15 GNAL MYH3 KIF19 LRP2BP RRM1 COL1A2 LEPR VSIG10L2 KCTD3 LIN9 IFT54 UFSP1 ZKSCAN4 PRSS55 SLITRK2 ANKRD33B CHIA PLPP2 TAF7L PGM2 C10orf120 SPATA20 USP43 LASP1NB OPRM1 DICER1 TMEM121B FERMT2 KCP UGT2B28 CYP51A1 HSPA4L DEFB108B LMO7 ESYT2 TNNT2 OR4E2 ASS1 PRR18 CXCR6 TMTC1 GZMA KRT84 RCOR2 NISCH GRAMD1B MBOAT4 CEP70 EMC4 ZNF77 ACSBG2 RNF111 POC5 AFAP1L1 ANKRD2 CLCA1 TEK RSU1 GRAMD4 MUC6 TACR2 POLI ZNF701 CDC42SE2 PLXND1 FAM43B SPRN SPANXN3 SAMD11 GPR37 PLPBP PRRC2C PRPH2 IVD FRZB CYP39A1 HSPB9 TRIM69 WDR97 SNUPN LARS1 RIN1 SCRN3 SLIRP SLC2A9 TICAM1 FAM181B SLC22A8 ADAMTS17 CACNA1A CDKL4 CFAP36 MS4A5 FBXW12 TBC1D1 MAFA ITIH5 RP1L1 HEATR5A ABCA6 LIMCH1 NUP210L VAV3 KRT27 DPP10 ACSM5 GABRB3 IFI44L RDM1 CDCP2 SRD5A2 RIGI IHO1 NMUR2 KIAA0753 GINS3 PPP1R36 DDX21 ESX1 ADAMTSL2 AHNAK2 GABRG1 TRDN ANHX OR5H6 CD300H RBBP5 SETD4 PARP1 PRKD1 CNST TMEM200A DNM1L NIBAN3 MFAP2 OR4E1 ADAMTSL5 AKR1C3 TRIM22 LRRC38 PSMD3 GDI2 PARP12 MMS22L F9 B4GALNT2 YTHDC1 SYT2 VPS33A CRACR2B POU3F3 SPATA31F1 SRRD HERC2 UBASH3A LMBRD1 PIGC BCL2A1 PTS USP26 NTF3 HSPD1 RTRAF ATP5MJ ACOT12 PHF7 SLC18A1 ZBBX SPATA9 SMG8 EVPLL AKAP9 CCR4 SLC16A8 TAS2R42 ZNF500 UGP2 CCDC177 P4HA3 GPX3 CLEC1B RPL36AL SLC26A2 NPAS3 GAR1 CYSTM1 LNPEP ZNF714 PCDH1 BRIP1 SELENON CAPN9 IER5 SLC15A4 CASP8AP2 PAX4 MESP1 CD207 EIF3B CCDC179 INTU RICTOR EVC FAM187B ARHGAP18 MBL2 CCDC85C ALK HELLS SUN1 PDE11A SHOX2 ACOX2 FANCA KLHL23 SPMIP2 ACACB ADAM12 CGGBP1 SERPINA11 HSPA4 CTBS XIRP2 BMPER XBP1 NEDD1 SCARF2 CCDC33 MAGEB2 SERPINB2 PRDM13 LONRF2 AKR1B15 OR13D1 FGF7 STK10 CAVIN4 NOG GRID2IP RNF4 GIP ANAPC4 CR2 ATP11C TIGD2 TTI2 ELOA2 WDR36 NDEL1 RBBP6 LIPJ SLC30A5 HPS3 PSMC2 RAMP2 CELA3B QTRT1 UGT1A6 DNAAF8 VPS50 SIL1 TIFA DYNC2H1 OR10A6 PUS3 PLD6 SCAF4 SEBOX PBX2 SNRNP48 GDPD2 CTSC COIL SLC2A6 FRY ENGASE TDRD3 CSPG4 SLC6A13 COQ6 GLRA3 CD109 ZBED6 EBNA1BP2 EFCAB13 DNAAF1 TPBG AIFM2 ZNF441 LYPD8 NCOA7 C9orf57 KRTAP5-5 RNF122 SIRPD RTCB ZFYVE26 GTF3A TNFRSF1A ZFYVE27 DYNLT2 ZXDA KIF27 SLC30A9 NCAPH SMC5 TGM3 KRT9 PDZD11 ZNF14 TMEM144 SYCP2L GRHL3 AIF1L HRNR SAGE1 ZNF414 TXNDC16 KRR1 TLCD2 GNRH1 GLB1L2 PKN1 CDH9 NAT2 RD3L IL17C C5 SLAMF9 PPIL6 ISOC1 SOD2 IAH1 RTN4 SUGT1 MYH13 ZNF117 NAT14 RNF222 DEFB136 MAPKBP1 SLC7A3 DLEU7 SYP FAM228A C4orf17 CCSER1 ABAT POLR1E NAF1 CDC42EP1 UTP20 PLA2G2C SLC28A1 ZBTB7C COL13A1 HAUS3 FATE1 NUDT1 LIMK1 GPR62 VPS13C FLNC RGR CCDC93 FOXC1 ITPR2 GRK1 FREM3 PPP1CB INTS4 S100B CWF19L1 PLD4 SECISBP2L TMEM158 C1QTNF4 ZNF708 FLVCR1 PSME2 GOLGA1 TPTE LACTB ACSM3 OR4K1 GATA5 APOE ALB GYG2 SPTBN4 VWA8 ENDOG TMEM14C MPP4 FAM167A ZNF774 SLC4A2 SPP1 AFG2A CEP57 ACTR8 OR5K3 DAG1 TOX4 QPRT PRPF40A PARP2 HIVEP1 DNTT GIPC3 MBTPS1 MPHOSPH10 COG3 PTPRO NRN1L APBA3 TMEM233 MPND RBM48 UGT2B4 GOLGA3 CCDC183 MX1 COX10 PASK FAM241A SNU13 ZZZ3 BEND7 CUBN PARP8 RASGRF2 TNFRSF18 OTOGL ARMH4 CCER2 COX7A2L SVOP REXO1 TRAPPC5 AGRN KDM3A TMX1 AMDHD1 WNT16 SLC5A9 RPS15 NEFM TM9SF3 SEC16B DNAH6 ITGA4 FN3K CHODL AGR2 DNAH5 RIMS1 ISG20 DSG2 KANK1 ITGB1 OR6K2 ANKDD1B CDCA7L GPATCH2L TEX47 FAT2 CLIC6 CHCHD10 CEP164 ERP27 PPP4R3B TMEM40 STK35 CYP4F11 SPTLC2 SLC24A2 OTC NAP1L2 IFT46 IDH3A EFHB MAT2A TTC36 TMEM270 KRTAP9-6 MYSM1 VMO1 IFI35 OR6C74 PADI4 GLYATL3 FAM114A2 ASB18 ASB10 ROBO4 PATE4 SPEF2 GAREM2 ZNF280B OR14A16 ARRDC4 EIF4EBP3 KIFAP3 MTTP ZNF318 HLA-DRB5 LENG1 ABTB3 BCL2L15 HEPH NICOL1 TLL1 RNF130 CBLN2 LOC728392 SKOR2 OLFM2 BST1 TCERG1L ARL10 MUC4 ANK2 KLF14 LBR RPL21 PDS5A GTF2A1 COL2A1 CST3 METTL21C HPS4 IDNK BMP6 SH3GL2 IRAK3 FXN DCP2 BHMT2 SLC15A5 RBM44 DNAH7 LIAT1 NCR2 CAMTA2 HECTD1 AIMP1 IRF2BPL ZNF723 SHC2 LIX1L ZNF853 ADRA1A SLITRK4 UBALD2 ZNF737 DCTD BSPRY SPATA45 NPIPB11 CEP104 PDCD11 TOR3A TM2D2 SYNE1 FAM178B TAP2 CHMP2B RIPPLY2 NLRP1 GBX2 SAA4 NDNF ZNF662 ABCA4 SIN3B MAP1B SYCE1L SLC10A6 NIPSNAP3A SLC39A4 KLHL30 EBF1 SLC39A12 ADGRE2 TXK TLE1 UBN1 FBXO5 RMI2 HLA-DOB DAAM1 CD180 GIMAP8 AXDND1 ADAMTS13 KLHDC7A G6PC2 SLC25A2 NKX2-5 PHYKPL ENTPD4 FAHD1 ACP6 TM6SF2 PTF1A OR4K14 PPP1R26 PRKCH USP24 SLC35A2 FBXO16 MASP2 TMEM88 OR4K17 NHLRC1 FBP2 PPP1R12C TMEM175 CYTL1 SPIB TMEM131 ANKRD31 FGF16 OR8B3 PANK4 ATP1A4 CCDC106 CCDC92 NFKBIL1 PRRT1B MPC1 LDLRAD4 KLRB1 CPEB1 APBA2 MYO6 POLR3H SPESP1 DNTTIP2 ZNF91 UTP25 KCNK12 ELAPOR1 FBXO44 METTL4 MESP2 FRMPD2 CELSR2 KIF1B LRRC40 MRPL13 EPG5 MCM3AP SI DCLRE1A RMC1 PLRG1 HHIPL2 OR14J1 ULK2 STRADB NES NAXE STXBP3 MROH6 TEFM TMCC3 GXYLT1 MTAP ATP6V0A2 MMP17 OR13C8 C11orf21 SPTAN1 TOMM40 SERPINA9 CENPE MXRA5 HOXA4 SCO2 KRT38 KRTAP19-6 ABI3 BTK RBMS2 FBXO39 RBM46 ALOX12 TMEM244 HSD3B1 RUVBL1 GLO1 SPATA4 TMEM161A BMPR1B SEMA3D RBFOX2 PCDHB12 CABYR COX16 OR5H15 LAMP2 MTUS1 GGT5 MYO3A OR5W2 NAALAD2 EPS15L1 ZNF236 KDM4B CHDH ASAH1 ASPM FCRL5 BPIFB4 ADGRB3 NRDE2 ARHGEF37 B3GNT4 KLK3 ARL9 SLC4A9 XDH CLDN14 TPGS1 SAMD1 CNNM3 SAMD9 LRRIQ3 DDX25 OR2T7 FECH CREB3L2 RPGRIP1 BEST3 UCP3 LRRN4 TRPM6 PKD1L3 ZFAND5 TRIP6 SFTA2 SLC22A31 NDUFS7 PALM3 KATNB1 COX6C ZNF177 SOD3 POLR2C RRP1 TPSG1 HEATR6 SUSD3 PARP4 ARHGEF3 FAM174B DRICH1 ABCA10 DEUP1 TXNRD1 TC2N ABCA9 FABP2 ADGRG4 LMNTD1 GRHL1 FRRS1L TTC39B NIF3L1 SPACA4 TINAG DNAJB9 RPP38 PIGN CFAP251 MTCL2 DDI2 EDN1 STAB2 C8orf34 ALMS1 ZNF575 UNC79 FUT9 NGEF FAM174A RPS4X OR8B4 GBP7 FGFBP2 FIGNL2 FAM149A KCNK17 MDFIC IL18 HS1BP3 SLC25A47 TMPRSS11F BACE1 CMTR2 RCN1 ZNF695 TINCR PSORS1C2 ABCB11 CCDC149 COA6 SNCG LILRB5 C3 NDUFS1 CPB2 DENND1C GAB4 PDHX CX3CR1 TBC1D12 COCH FIGLA MYO1F MS4A12 NFKB2 INPP5E POU6F1 CHD9 NUSAP1 MS4A13 APOB SLC2A4RG PPP2CB PNPT1 MBD3L1 PDCD4 ANGPTL8 PRG4 TKFC ITIH2 FMNL2 SLC36A3 AJUBA CDON LUZP2 HOMEZ PRKAR1A PRR20G SEC23B CENPV INPPL1 TRPC3 HIBADH MCF2 LPIN2 PERCC1 WRNIP1 OCA2 NMRAL1 TASOR DSC3 CITED4 CEP126 NT5C1B HUS1B GPRIN1 TWIST1 RYR3 ICAM2 KAT2B LRIG3 SLC38A2 THNSL2 NANOGP8 MICAL2 SMC1B DDX60L CD93 IMPG2 DMRTA1 TAF2 FAM117B VEZF1 MYORG ETAA1 PTPRT GLTPD2 SYNM PDCD1LG2 GP1BA SETX KRT23 POLR3D RNASE13 LZTS2 HNRNPCL1 EYA4 BRS3 ATRNL1 CDNF SMAGP RTKN2 PCSK1N MUC5B COL22A1 DNER SLC19A3 DPF1 C6orf132 KANK3 ATM B4GALNT4 CATSPERQ NLN GJD3 C11orf91 ITGA2 TRPA1 ANKDD1A TBPL2 SLC7A7 RIPPLY3 IL3 NLRP13 IZUMO4 GABRG2 GEN1 TTC24 ARID3A PTPRZ1 MS4A6A GARIN1A MMP27 WDR64 COPRS TNC CTCFL PTGES3 GUCY1A2 LSS CYP2R1 NFRKB LRRIQ1 OR8K1 GTF2A1L PKD2L2 LTBP1 DAZL PLAAT5 PTH2R IFIT1 FBN3 MEPE GPX8 DRD3 HLA-DRB1 CCDC102B GSDMA FEZ2 NACA2 CRYGB VCX3B MROH2B FAM209A EIF2AK4 SIM1 HSPB7 ELOA C19orf81 UGT2B17 NIPAL3 FAM194C MRPL35 PYURF INTS1 SF3B1 NOL9 MAK16 HPS5 PFAS PLEKHG7 PCLO OR4S2 PRAMEF2 HCN2 PDE6C NSL1 TWSG1 SYDE1 TEP1 PIEZO1 UMOD SLC25A52 FGL1 VN1R2 SEPTIN10 ERICH2 RFT1 LDHB SNX29 CDK2AP1 C2CD2 GDF15 ZAR1 MEIG1 PARD3 CFAP69 ZFP28 NRARP SLC7A9 KRT7 WDR41 DEPDC7 PDE4A TSBP1 SMIM8 PXDNL TDRD5 NUGGC TRMT9B FANCM PNRC1 GRK2 ANKFN1 SMC2 ZNF429 OR1A2 KRT35 FMO1 TRIM32 GIPC2 NUP133 GOLGA5 DROSHA NUDT12 PIWIL4 BTBD10 ANO5 SLFN12 PLA2G4E DUSP15 LCN8 WDR93 LIPN EEF2KMT OPALIN APOBEC3B LRRC8C TAS2R60 TCP11L1 PTPN23 COL4A1 PKDREJ XRCC5 H1-7 ZNF679 C11orf97 HFM1 CFAP300 AGMAT COG7 UBR3 OR10G6 PDZRN4 CCKAR TIMD4 RIOK2 RP1 EIF2AK3 ENPP1 NUDT8 CDC5L PLCH1 SMCO3 FGF22 TMA16 SLC6A20 LRRTM3 PSMC1 ALKBH3 ALG10B SPATA7 GSPT1 COQ2 DGKE TLR5 ZNF316 SERPINB5 GALC STIM2 KRTAP12-2 NANOGNB GDF9 CASD1 KRT37 PLEKHN1 MTMR2 MAP2K2 SYNE3 TAF1C UROD ALPG ADAMTS15 MAPK9 CREG2 OR52N1 CCDC22 HHAT ALOX15 UBR4 TENT5B C9orf40 CLEC12A NXPE1 DENND2D KIAA0586 METTL27 DLAT TMCO4 TRANK1 GLUD2 SP100 COQ3 NEFH L3MBTL3 RIF1 ZNF699 FAM8A1 KANSL1 OLFML2B CHUK DNASE2B MAP3K1 SGCE F5 UPP2 L1TD1 STK39 ATF7IP KDM3B KLHL4 ZNF99 CCDC39 SRRM2 SATB1 MTRF1L IGFBP3 SGPP1 FOXD4 DNAH14 PM20D2 FEM1B NUF2 CILP KMO PADI1 PHLDA1 PON1 CD5 BANF2 MTNR1A BBOX1 OR1N1 CCDC30 SIPA1L1 ZNF626 RPL29 TPRX1 NEK10 LILRA4 TMEM200B YBX2 AKR7A2 DRAXIN OR10H3 TMEM132A STPG2 ATAD5 OOEP SEPTIN4 NUP93 HS3ST4 ABCB10 ZFYVE1 DDX59 SLX9 DHX16 SLC22A7 TXNDC8 SLC35G6 PREX1 FAM81A CDAN1 PLSCR4 MLIP EMC1 ZNF709 SEMA6C CDCA2 BMP3 WTIP ZNF564 MBP MRAP2 BDP1 RNPC3 CFAP141 NSDHL HEATR1 PIF1 JSRP1 MYH7 RHCE KIAA2012 MTERF4 STMND1 PPP4R3A HAX1 PAGE2 BCAR1 UBXN6 OVCH2 ZNF732 ADGRF4 FBXW8 RASD1 FAP EHD2 RASL10B NUAK2 DZIP1L OR4A5 FBH1 MYO19 STEEP1 FLT3LG ATP5PF MTRF1 CRTAM IER2 TEKT1 KCNG2 HNF4G SNRPD3 ADGRE3 PLBD2 BCLAF1 POP5 MLXIP MEAK7 SEZ6L2 REC8 TBC1D2 CFHR5 GOLGA6L2 FKBP11 SYTL2 KRTAP2-3 YBEY GAS6 PIP5KL1 AGL NDUFC2-KCTD14 RCAN3 CRYBG1 CCDC182 TMEM132B MCCD1 MAP3K9 SLC22A24 LYRM2 CCDC81 UGGT2 NEBL KRT13 CRK PCDHB7 SRP19 ITPKB SLC25A4 OCEL1 P2RX2 NOBOX EME1 UBAC1 GYPA ANKRD24 TMPRSS2 ATP8A2 KISS1R PRR5 BCAS3 F2RL1 PATE1 FRMD7 NFYC CSRNP1 TBC1D3I DRD4 MCUR1 DUSP4 ATP6V0A4 PALM2AKAP2 ADCY5 ANKRD26 OR1B1 CPQ IGSF1 COL9A1 ISX NUDT7 STAP2 CNOT6L MYO18B NCAM2 EPHX2 DSPP FN1 LMTK1 HES3 DNASE2 SLC30A8 ATP12A GUCA1C RPSA2 IMPG1 EN2 KANK4 OLFM4 ZNF681 KLRC2 ANAPC10 METTL2A DONSON SUCLA2 TNIP2 GRAMD2B MTARC2 FGFRL1 DRC1 PALLD HEG1 REV1 C6orf118 HABP4 PDCD6IP SSMEM1 NANOG MICOS13 MIA3 RNF167 GNS FSD1L IRS4 KIAA0040 TBX1 TMEM44 GRK6 TNS2 FBN2 TAS2R43 LMX1B BMS1 ASB14 CBR4 MYO1G WHAMM PSMG1 KIAA1210 FER1L6 UBR2 TGM4 FKBP6 NDUFAF4 IFT70A BRWD1 PTCHD3 LCA5 SLC14A2 POU3F1 FDFT1 POLR2B GPRC6A EPHX4 CMC2 SNX18 CCDC181 ITGB3BP TOMM20L ASB16 CNTLN ODF2L SMIM32 EIF1AX ZC2HC1C SYT16 KDM6B WFDC10A CPNE8 OR2W1 NCF2 SCNN1G ATG2A GRIN3B DRC11L RNF207 CNGB1 MRO MALRD1 RGS3 ADCY9

Column: 12943_2024_2061_MOESM4_ESM.xlsx-Motif_SCAN_results_FIMO-motif_id
Genes (14): EGR1 EBF1 CEBPA KLF4 GATA1 TCF3 SP1 HIF1A PAX5 TFAP2A HNF4A E2F6 GFY EGR2
